Paper: PMC12207076
Gene lists read by software from the paper's tables and supplementary files (Rummagene). Names were converted to human gene symbols, whatever the organism studied; row order is not kept.

Column: vkaf038_supplementary_data.pdf-7-Gene_ID; vkaf038_supplementary_data.pdf-7-Gene_name
Genes (10): ALDH3A2 FZR1 USP7 GSTM4 FBXL20 UBE2H PPT1 ZNRF1 CROT ACSM5

Column: vkaf038_supplementary_data.pdf-8-Gene_ID; vkaf038_supplementary_data.pdf-8-Gene_name
Genes (35): MDM2 SLC27A3 DEPTOR GSTM1 UBE2J2 ACSM4 ACER2 CPT1A UBE2D1 PLK1 UBE2A GPR157 GSTM2 DPYSL2 ELOVL7 GPRC5A ADGRG2 CERS3 TP53 GPR132 CERS5 XBP1 GPR84 UBE2N GPR3 FBXW7 ACSBG2 UBE2D2 UBE2Q1 LPL ADGRG3 SLC27A2 ENO4 UBE2L3 CPT2

Column: vkaf038_supplementary_data.pdf-9-ENSG00000182247; vkaf038_supplementary_data.pdf-9-UBE2E2
Genes (17): UBE2O GSK3B UBE2E1 SIRT1 IDH2 UBE2K PHLPP1 UBE2R2 UBE2F IDH1 UBE2J1 SIRT7 AKT1 NR2C2 UBE2M UBE2L6 NOTCH1

Column: vkaf038_supplementary_data.pdf-10-Gene_ID; vkaf038_supplementary_data.pdf-10-Gene_name
Genes (10): UCHL5 ALDOC QRSL1 HK2 PSME3 ANAPC7 PGK1 PNPT1 GAPDH ENO2

Column: vkaf038_supplementary_data.pdf-11-Gene_ID; vkaf038_supplementary_data.pdf-11-Gene_name
Genes (10): AK4 ENO2 PGK1 HEMK2 PLD6 TPI1 PPARGC1A HK3 ACSM4 ADCY1

Column: vkaf038_supplementary_data.pdf-12-Gene_ID; vkaf038_supplementary_data.pdf-12-Gene_name
Genes (22): GPI PRKAA1 CD36 PDK1 PLIN2 LDHA TPI1 ALDH16A1 PGAM1 PLIN1 ALDH1A3 ALDOA ALDH1B1 PDK3 PDHA1 KLF2 ALDH3A2 PTCH1 GYS1 ATP2A2 PFKP ALDH4A1

Column: vkaf038_supplementary_data.pdf-13-Gene_ID; vkaf038_supplementary_data.pdf-13-Gene_name
Genes (8): PFKFB4 CD36 IDH3A ALDH1A1 TEAD3 CPT1A PLIN5 SLC2A5
